Paper: PMC10536736
Gene lists read by software from the paper's tables and supplementary files (Rummagene). Names were converted to human gene symbols, whatever the organism studied; row order is not kept.

Column: 12964_2023_1290_MOESM5_ESM.xlsx-GE_siTPX2_vs_Control-fold1_5_ad-Table_S5_Differentially_expressed_gene_in_HCT116_transfected_with_siTPX2_2_0_FC_FDR_0_05; 12964_2023_1290_MOESM3_ESM.xlsx-GE_siTPX2_vs_Control-fold1_5_ad-Table_S3_Differentially_expressed_gene_in_HT-29_transfected_with_siTPX2_2_0_FC_FDR_0_05
Caption: highlighted a drastic effect on global transcription patterns after TPX2 and TTK depletion (Fig. **5**)  Additional file 5: Table S5. Differentially expressed gene in HCT116 transfected with siTPX2 (2.0 FC, FDR < 0.05)
Genes (1021): TRAPPC2B KLHL21 ATP6V1A ITGB1 TCEAL9 BNIP3L BCCIP MED21 ZNF292 TCN1 MBNL1 FOXC1 PIK3R4 CBX4 OSER1 SPRY2 SEC23B CKS1B DCLRE1A E2F7 SLC10A5 DIABLO TIGD1 RNF139 ARRDC4 MCL1 ZNF792 EID2 ZNF473 MAP4K3 ITGA2 IER5 CLP1 ANXA2R TMX1 ZFP91 CCNE2 NUDT21 CCN2 NT5E PHIP UTP3 BST2 LIPG HSPA13 H2AZ1 ATP6V1E1 ZNF550 EIF4A2 KDELR3 TEX10 RNF113A ATXN7L3B DHX58 EAF2 DNTTIP2 RBM4 F2RL1 DUSP1 DNAJC3 ZNF419 CITED2 DST UBA6 PIK3C2A POC1B-GALNT4 MAP6D1 ZNF16 DDX60L IL17RB CNTF GPAT3 IER2 CHTOP PIK3AP1 CRY2 TMEM70 SUCO APOL6 DNAJB4 ZNF324 NFKBIZ H2BC7 LEMD3 MSMO1 SLC29A1 PNP KIFAP3 PRH1 DNAJC25 EMP1 MOV10 EID2B ICE1 JPT1 FAM111B SLFN5 AHNAK MED13 JUND MAL2 NR1D1 FBXL5 CPEB4 SKIC3 C6orf141 RSAD2 AMOTL2 H3C10 RND3 MINPP1 EFNA4 CXCL8 MXD1 HOXA5 CTH H2AC4 FOXA2 ZNF711 DNHD1 BTG1 FANCM PLS3 SREK1 TMEM79 H1-3 IER3 DONSON MCIDAS ADM VAMP7 FOXN2 ID2 TP53INP1 ERVFRD-1 PLSCR1 NNAT FAM110C ZNF668 ZNF350 H4C8 FBXW10B CD58 FOXA1 UGT1A9 SMCHD1 ARRDC3 ATOSA RBM5 UGT1A5 TMEM123 RNF25 IFIT5 TAS2R19 ZNF569 NFE2L3 COIL FEM1C ZSCAN9 GADD45A H4C1 MRPL50 ZNF718 ISL1 IHH CD59 GPR180 CDKN2B ZNF480 CSTF1 NKTR INTS5 PSMB8 PRKAB2 FAM135A LGALS8 KLF10 FAM156A GPD2 IFIH1 CREBZF ZNF620 MED31 ZNF408 LACC1 ZHX1 JUN CDC6 GFPT1 RO60 PABIR1 IPMK HEXB DDIT3 PRAG1 ZMAT3 CFL2 OMG DUSP5 TMEM80 MTHFD2 H4C3 FILIP1L NANP E2F8 GMEB1 LPAR6 CASP2 DNAJB9 MMD SLC3A2 TRMT10C TMEM258 RAD54B NAB1 NCOR2 TRAPPC4 HSPA1A TXN IFI44 EXTL2 DDI2 SDCBP ADAR TEX54 LSAMP H2BC14 ZNF738 LRRTM2 EIF1AD ZNF84 MAP1LC3B IFNGR1 CHML PRKAB1 NRAS ZNF678 H2AC16 RBX1 H3C14 ZNF699 SLC38A2 ZNF284 ZNF548 CHIC1 TENT5B ARHGAP18 JPT2 TAS2R20 XPO4 ITGB8 VPS11 RSRP1 CHUK SAMTOR PSMC3IP AKR1C3 LAP3 IFITM3 AKR1C2 MYL12B TAS2R50 RIN2 BCLAF1 ATAD5 HERPUD1 ABHD4 TRIM5 ZNF830 ZNF222 CHRNB1 ZNF432 ZNF675 TRIM25 PAXBP1 PSMA2 APC VPS72 H2AC19 SCAF1 ZNF267 HMGCS1 BTAF1 HBP1 ATP6V1D SF3B1 EVI2A GNA13 ARL5B MBIP C3orf38 CSRNP1 TUFT1 TAP1 TOP2A EMSY UNG TSPYL4 RAP2C NQO1 NPAT MTMR6 PRIM1 LIF ZNF33B SP3 PLPP5 FLRT3 BLZF1 ZNF268 DCAF4L1 PARP10 NDUFAB1 HIF1A H2BC10 MCM10 ARHGAP32 ARL4A UGT1A4 FAT1 RBM4B OAS2 WDR36 ZNF92 CCDC186 POLR1H RIGI IER5L TTPAL TIMM8B ZFP36 H2BC8 ARL8A NEDD8-MDP1 MFSD11 DCP2 CXCL1 CXCL10 STARD4 RICTOR ZBTB14 OSGIN1 RIOK3 ZNF502 LUZP1 FBXO5 GINS2 BIRC6 H2AC7 MIB1 UGDH ANXA10 SMARCAD1 PATL1 CDKN1A ZRANB2 RMND5A SLC7A11 DYRK2 CHD2 PER2 ZNF670 CCDC12 ESCO1 CSTF2T OSGIN2 TAS2R13 CTSL CALM2 BEST1 METTL23 CHPF2 UBE2C IPPK RAB2B RGS2 ZNF155 CHM ZNF224 TAS2R5 TRIM14 YAF2 TPX2 BMP2K RMP64 BLOC1S4 HSH2D PLK3 NUP153 IFIT2 TRIM21 CEP295 SNU13 ZNF574 AFF4 TRIR LY6G5B SDHD GABARAPL1 CXCL2 CHMP2B ZNF140 ZNF621 PIGW ZNF280C LAMP2 H2BC13 GLA ZNF143 NT5C3A H2AC11 CCNT2 SSR3 ORC1 AKR1B10 EVI2B H2AC18 PGM3 HAT1 H2BC6 H2AC14 DDX60 ZNF300 UGT8 MET MYLIP NFYA JUNB ADGRG6 MX1 IFI27 DHRS9 ZNF281 GLO1 ZNF200 GOLT1B FAM89A ZNF600 PARP14 STAT2 UHMK1 YRDC RB1CC1 ZNF557 USP37 RIT1 ATMIN LYPLA2 H4C11 VCF1 MCM6 ANKRD49 KPNA2 USP18 GLS ERRFI1 SEC61G SFR1 ASPH ISG15 KLF6 H3C3 RAD51AP1 GNPDA1 RGS16 PHF11 BTBD19 GPR137B SFXN1 PRPS2 ZNF823 RBAK ZNF3 UBR1 RPL22L1 VCPIP1 ADAM9 H4C2 ITPRID2 FAM76B IFIT3 H2BC11 H1-5 CCNE1 NOCT NFAT5 CAND1 SAP18 TAF9 IFRD1 FAM111A WDR44 TRIB1 TAS2R46 LRRC8B MYNN ZNF572 ZNF12 CTAGE15 H2AC12 CDKN2AIP ZNF433 PEX11B ZNF416 HMOX1 MPZL3 DTL JMJD1C PPAT MBNL2 ZNF561 NET1 WEE1 ZBTB24 LSMEM2 SQSTM1 GPR22 KRT17 H3C7 PNPLA8 CTDNEP1 AGR2 ZNF669 H1-2 ERVMER34-1 BRCA2 OASL DUSP11 THBS1 ACSL4 KTI12 KLHL24 CSTF3 PRDX3 MCFD2 ZDHHC20 STX3 BUB3 SYPL1 CPD BRK1 SCAND1 IFI35 CTSC ZNF14 CHRAC1 EED GABARAP FAM91A1 NFIA CMPK2 EGR1 KANSL2 ZNF816 SHFL RPUSD2 ZBTB6 TEFM RBM15 SMAD5 EDN1 RNF24 ZNF100 ELOVL7 FRAT2 JAZF1 H2AC20 NIPAL1 ZNF17 EFNA1 SACK1D PTP4A1 CDK1 ZNF384 RLF ZNF671 ANKRD10 H2BC12 EXOC8 MYC FICD LCORL FTL GCLC CD55 BACH1 BLTP3A ZNF367 PYROXD1 HTATIP2 ZNF799 CLDN1 ZNF571 USP53 HNRNPDL WDR5B IRF2BP2 RGPD5 MAGEA2 PIAS1 PARP12 TEAD1 TNFRSF10D PRRC1 RBM14-RBM4 M6PR BZW1 NCSTN SP110 TIFA H2BC18 H2AC6 H2BC26 IRF1 GPR183 OBI1 NXT1 TMX3 RAB5A ABHD17B EPM2AIP1 HSF2 DPY19L1 KCNJ13 CAPZA1 WDR76 NXT2 MOSMO ERAP2 ME1 SAMD9 RNMT PELO ZNF107 HOXB7 BLM NCBP2AS2 JAG1 CENPQ FNDC3A ATAT1 MAP3K1 H3C1 PDP1 REEP3 GADD45B HERC6 MSL2 H2AX OR2D2 ZBED6 DMTF1 CDK6 SCARB2 H2BC5 H2AC25 OAS1 TRIM2 PANK2 FOS TM4SF1 CHAC1 TGIF1 VAMP1 CASP8AP2 ZNF227 H3C2 SRXN1 BSCL2 H3C8 NUP160 APEX2 DYNLT2 YPEL5 FEN1 SLC20A1 PPP1R3D DDIT4 FOSB STAT1 CRYBG3 GALNT3 SEC61A2 ASTE1 L3HYPDH SCAMP2 H2BC9 ZNF180 ARL14 BARD1 MEAF6 ZNF680 UBQLN2 H3C12 ZNF417 GULP1 DTX3L TOE1 PLAG1 ZNF519 H2BC15 DYNLT4 DSG2 ATP6V0E1 SF3B5 AKR1C1 NUP54 EIF2AK2 FBXO30 CYP4F11 UBE2A SPRY1 DSC2 EWSR1 BBX ZGRF1 H4C5 TXNRD1 TXNIP PIWIL4 NOP10 RAB5IF ERI2 SLC35A1 ARGLU1 SERTAD3 MTFR2 EIF2AK3 C6orf120 CCNL1 BCL2L11 PLK2 LURAP1L SP100 FOXO1 FOXQ1 HPS6 BRD2 COX8A UBC MAP3K8 FBXL12 CLK1 NUP62CL BHLHE40 ZNF595 CDC42EP2 RRP8 ZNF805 TOMM70 ZNF841 TIPE1 SAMHD1 SLC40A1 SLC71A1 FAF2 ATL3 HES1 G3BP2 CENPC TAS2R43 MMS22L PRR5L IFI6 H3C15 ZBTB11 EGLN3 H2AC21 ZNF529 BAG5 LAMTOR3 PM20D2 TSC22D1 SRSF10 SP1 ZNF597 RLIM CCNG1 LRIG3 PRPF38B LTB4R GDAP2 PITPNB H4C4 PER1 CFAP119 ZNF644 TNFSF10 BAMBI TTC9C SCYL2 VIRMA ZNF551 IRF7 SETD7 VPS18 ZNF266 SMIM13 H2AC13 TGFBR2 DCUN1D4 NRIP1 GNG12 DDX28 AREG PARM1 ZNF708 STYK1 PTAR1 UBE2L6 KDSR NEDD9 H2BC17 TAS2R14 RAB20 MARS2 IFITM1 KLF11 H2BC21 PTBP2 UGT1A7 ARL6IP1 USPL1 RNF213 AMIGO2 VCPKMT INSIG1 CCN1 IRF9 CNOT8 MCM5 ZNF211 ZNF184 CAPRIN2 ERGIC2 APOL1 ZNF226 SLC30A1 NRBF2 ZFAND5 LIG4 MTPN TAS2R30 MTDH PJA1 MKLN1 SEC24D ZNF691 CCNH H4C13 ADPRM AHR ZNF616 CASP7 HOXA13 ABCE1 ZNF195 PLOD2 FIGNL1 TNPO1 PLPP6 STT3A H2AC8 APOO ATF3 RANBP6 TBXAS1 PAPOLG REC8 DUSP6 ZMYM5 NR4A2 KBTBD4 FGD4 RESF1 OGT NOP56 ANXA1 OAS3 RCE1 TRA2B CD164 ANKHD1-EIF4EBP3 TENT5A PDK1 SNX4 PSMG2 LRPPRC FBRSL1 MAGEA2B IL6ST MOB3C HOXB4 ZNF776 ZNF443 DCBLD2 DHX9 KLHL15 YOD1 ZKSCAN4 REST E2F6 PCNA CCNT1 RPA3 DUSP2 ZBTB5 ARFIP1 COXFA4 H2AC17 ZNF420 MMP7 NUSAP1 LTN1 NCOA4 MAIP1 H3-3A NFKBIA PJA2 SERTAD1 H3C13 CREB3L2 EDRF1 HES4 CLDN4 MX2 CLDN20 TOPBP1 WDR83OS UGT1A3 HOXA11 PTGR1 DKK1 OTUD3 MAN2A1 LYSMD3 CLTC H1-4 EID3 KLF4 PMAIP1 ZNF607 DAD1 ZNF35 DGCR8 PPP1R15B CTAGE4 TOPORS TMED7 FOXJ3 TAP2 USP38 SERPINB5 SAT1 CDC23 TBCC KDM6A PARP9 H4C14 H3C11 PTMS ZC3HAV1 GZF1 TIPARP CDK2 GNPTAB H3C6 HAUS2 TUBA1C SLC61A1 NR1D2 ZNF263 ITGAV LENG9 ZNF57 CDK3 FAM149B1 BOD1L1 ZNF564 B2M ZNHIT2 HDHD3 B3GALT2 MSH6 CASP3 PPP1R15A ZNF700 ARHGAP29 EREG H2BC4 SEC61B ARMCX3 ZNF567 FAM8A1 PURB CMTR2 NUAK2 PRR3 PSAT1 ZNF79 VEZF1 IFIT1 TAF1D GTF3C3 SRSF11 SLITRK6 ZNF394 TUBB IBTK RAB27B MTHFD2L TAF7 VMP1 GPX2 HELZ2 CARNMT1 SLC30A7 PHLDA1 MASTL RNFT1 VPS25

Column: 12964_2023_1290_MOESM6_ESM.xlsx-GE_siTTK_vs_Control-fold1_5_adj-Table_S6_Differentially_expressed_gene_in_HCT116_transfected_with_siTTK_2_0_FC_FDR_0_05; 12964_2023_1290_MOESM4_ESM.xlsx-GE_siTTK_vs_Control-fold1_5_adj-Table_S4_Differentially_expressed_gene_in_HT-29_transfected_with_siTTK_2_0_FC_FDR_0_05
Caption: Similarly, RNA-Seq analysis of HCT11**6**  Additional file 6: Table S6. Differentially expressed gene in HCT116 transfected with siTTK (2.0 FC, FDR < 0.05)
Genes (70): CXCL16 DDX60 OAS2 STAT1 SAMHD1 CCNE1 SLC36A1 SLC7A5 YES1 VPS54 RSAD2 PARP10 USP18 MX2 TGFBR2 OAS3 IFIT1 IFI6 IRF7 SHFL OASL SP110 IFITM3 DUSP1 DDX60L OAS1 PARP14 IFI35 ISG15 SPRR1B TMEM14A HSH2D SAMD9 FOSB NEK7 HERC6 TMEM238 GPAT3 RIGI UBE2L6 UBTD1 GPR157 IFIT3 POLDIP2 IFI44 H2AC7 TTK MX1 PLSCR1 MT-ATP8 IFIH1 IFIT5 NICOL1 IFI27 DHX58 PARP9 APOL6 DTX3L TMEM160 PARP12 HELZ2 IRF9 BST2 HES4 TMTC3 TAP1 IFIT2 AKR1B10 NME1-NME2 CMPK2

Column: 12964_2023_1290_MOESM9_ESM.xlsx-Sheet1-Table_S9_List_of_enriched_genes_in_TPX2_and_TTK_network
Caption: molecule inhibitors targeting both genes. Data presented in Figs. 6 and 7 had identified 4**9**  Additional file 9: Table S9. List of enriched genes in TPX2 and TTK network
Genes (439): FIGNL1 CENPE PARPBP XPOT E2F1 AXIN2 ESF1 RBM39 PTP4A3 RRS1 PCNP LRRCC1 NDC1 NIFK CBFB PLCB4 MTHFD1L TGIF2 MTFR2 ACE2 SLC25A32 MAPRE1 GZMB KIFC1 KIF18A DCUN1D5 RPL39 TCOF1 NELFCD EIF2S2 MIX23 RBP2 PRELID3B CDK1 UCHL3 CEP55 PRIM1 WNT11 TFAM MYC BRCA2 FAM217B QPRT ANO9 SKA2 TTK HPDL XRCC2 DLGAP5 RFC4 AK4 SP6 MMP1 STAU1 C8orf33 MCM10 RAD21 TEX30 ORC6 BORA MCM4 NUDCD1 EIF3E ZC3H15 GTF2F2 SUV39H2 NUF2 RMI1 DNTTIP1 MRGBP ALDH4A1 RECQL4 EREG ANP32E CPNE7 TFRC RFC3 GGH STMN1 KIF14 PSMA7 MEX3A ASCL2 PLA2G12B PLAGL2 KPNA2 HELLS CEBPZ OLA1 RPN2 GLO1 USP1 ARID3A HILPDA MACC1 GPX2 CDC25A LY6G6D AMD1 CDH3 MTHFD2 SKA1 TRMT11 PM20D2 CDCA2 BIRC5 NUP58 GTSE1 LSM14B POMP SLC22A3 OSER1 EZH2 ZDHHC9 GYG2 NKD2 KIF18B TM9SF4 NPM1 GPR143 FBXO5 HMGB2 PAK1IP1 CYP2B6 BRIX1 CXCL11 ASPM NFE2L3 CENPQ SACK1D NOC3L FABP6 YTHDF1 POLR2K KIF20A NUSAP1 HMMR KIF4A SHCBP1 CKAP2L PLK4 NCAPG SQLE SPDL1 ARHGAP11A FAM111B PRPF40A HSPH1 RPP40 ARMC1 KIF23 EPDR1 UBE2C YAE1 CLDN1 RRM2 CPNE1 GINS1 CRIPTO SCD RACGAP1 TCFL5 DKC1 PCMTD2 HMGB1 AUNIP MZT1 PDRG1 MTERF3 TGDS SMC2 SLC6A6 CENPN PROSER1 EIF6 CDK5RAP1 SASS6 BUB1B NEK2 AGMAT DEPDC1 NCAPH SLC7A5 NOP58 CHORDC1 SRPK1 KIF20B KIF11 PNO1 CDCA7 MAD2L1 CDCA5 MYOM3 SINHCAF TOP1 DEK IL33 ERCC6L CHEK1 NUCLEOLIN CACYBP RNF157 TMPO DDC TAF1D LDLRAD3 SRPX2 DDIAS KAT2A COL9A3 RSL24D1 ZWINT ZRANB2 FGFR4 ADK MCTS2 BMP7 BOP1 HSPD1 SNTB1 SCML1 VBP1 CXCL1 LTV1 HNF4A LGR5 CCL20 CEMIP SKA3 GINS2 NCAPG2 PABPC1L PRAP1 SGO1 CEACAM6 DSCC1 AHCY TNNC2 FANCI CKS2 INTS13 CFTR PROCR PI4K2B SKP2 RAB5IF DEPDC1B RBIS POFUT1 POU5F1B ZFAND1 CENPK LYPLA1 RPE FOXQ1 GNL3 PSMG1 PAICS ENGASE ZWILCH CIP2A TWF1 KIF2C TNS4 GOLT1B YWHAB DCAF13 FOXM1 CDC7 DARS1 CBX3 DIAPH3 RBL1 PBK ATP13A3 SLC17A9 ATAD2 TPX2 EEF1E1 CKMT2 RAD54L ANLN CXCL8 TSPAN6 MELK STX16 CCNB1 EIF1AX SAPCD2 FAM91A1 CENPA CGREF1 ECT2 TMEM123 KRT23 TMEM97 NDC80 DDX21 SYT7 SLC5A6 RAD51AP1 PRR11 CMSS1 ADRM1 DNAJC2 GMNN SGO2 CTNNBL1 DBF4 CCT6A CENPF PNPT1 UBE2V2 GNPNAT1 VSNL1 PRMT3 PSPH LY6G6F-LY6G6D TOP1MT HS6ST2 GGCT AURKA ASF1A CENPW PRPF6 OTUD6B PPAT NKD1 PCLAF CXCL5 DNA2 CDC6 EPOP UBE2T PFDN4 RAE1 CXCL3 XPO1 UTP14A TOP2A STK26 SPAG5 KNSTRN PCNA CTSV GTF2IRD1 RTF2 PHF6 LSM5 RNF43 BUB1 PTGES3 CENPH TRMT10C AGT NOX1 ZNF367 DPM1 SPC25 NOTUM CEL TTI1 MND1 NME1 WDR43 VRK1 STIL SNRPB2 HAUS6 PTBP3 DDX27 GPSM2 RPF2 PRKDC CCNA2 RUBCNL HOOK1 MOGAT3 PDCD5 TRIP13 PPP1R3D SMC4 CYP2W1 HJURP AZGP1 CEP20 EVPL PIGU U2SURP MSH2 MMP12 NAP1L1 IQGAP3 POLE2 MMP3 CCNB2 EXO1 PSAT1 SUZ12 YEATS4 TRIB3 CKAP2 SYNCRIP DTL TCEA1 WDR75 PALD1 HUNK HSPE1 MLXIPL MKI67 TOMM34 PPIL1 CCNC DDX18 FITM2 MASTL PUS7 MYBL2 AAR2 SSB GNG4 IPO7 IFITM1 MCM6 PUM3 SLCO4A1 LARGE2 NEMP1 TP53RK LYAR CENPI LDHB MTG2 TROAP CENPU PTPRO ETV4 GTF3A

Column: 12964_2023_1290_MOESM10_ESM.xlsx-dgidb_export_2023-05-19-search_term; 12964_2023_1290_MOESM10_ESM.xlsx-dgidb_export_2023-05-19-match_term; 12964_2023_1290_MOESM10_ESM.xlsx-dgidb_export_2023-05-19-gene
Caption: and identified currently available small molecule inhibitors targeting genes from the TPX2/TTK network (Table S**10**)  Additional file 10: Table S10. Gene-Drug interactions for 198 essential genes identified through integration of TPX2/TTK network and CRISPR-Cas9 functional screen data from CRC cell models
Genes (36): KIF11 NELFCD HMGB1 NUCLEOLIN MYC SLC7A5 YEATS4 TMEM97 CDK1 XPO1 ADRM1 PPAT HSPD1 SCD GNL3 E2F1 TOP2A PSMA7 RRM2 NPM1 GMNN BIRC5 AURKA CCNB1 CTNNBL1 CHEK1 IPO7 CDC7 TTK CCNA2 AMD1 BRCA2 TOP1 RACGAP1 PCNA PLK4

Column: 12964_2023_1290_MOESM10_ESM.xlsx-inhibitors-Unnamed_1; 12964_2023_1290_MOESM10_ESM.xlsx-inhibitors-Unnamed_3
Genes (15): PLK4 TOP2A CDC7 CHEK1 PPAT TTK XPO1 AURKA RRM2 KIF11 BIRC5 ADRM1 CDK1 PSMA7 TOP1
